Gene lists read by software from the paper's tables and supplementary files (Rummagene). Names were converted to human gene symbols, whatever the organism studied; row order is not kept.

Genes (30): CHGA, ATP5F1A, ETFRF1, PLCL2, GAPDH, MCOLN1, IGLON5, ZNF69, DNAI7, LMAN1, RASAL1, ANGPT1, SLC43A2, ZSWIM5, DNMT1, MTMR8, SKIDA1, MBD2, LBR, PLEKHM2, TCERG1L, APBB2, FRA10AC1, MBD4, ZNF175, SP1, HAUS1, PDZRN3, IFI16, CCN2
Column: 12864_2015_1229_MOESM2_ESM.doc-0-Table_S1_Primer_information_for_experiments

Genes (26): FRA10AC1, RASAL1, IFI16, CCN2, TCERG1L, PLEKHM2, LMAN1, PLCL2, ANGPT1, APBB2, ZNF69, ZNF175, CHGA, ETFRF1, LBR, SP1, IGLON5, HAUS1, DNAI7, MCOLN1, ZSWIM5, SLC43A2, MTMR8, SKIDA1, PDZRN3, ATP5F1A
Column: 12864_2015_1229_MOESM2_ESM.doc-1-Table_S2_Signaling_pathway_of_target_genes_by_KEGG_database

Paper: PMC4342812
